Paper: PMC5386552
Source: Rummagene, which extracts columns of genes from supplementary tables. Genes are given as human symbols even where the study used another organism, and not in the table's order.

Column: cddis201749a.nxml--Unnamed_0; cddis201749x1.docx-3-Unnamed_0
Caption: in the entire cohort and in the patient subgroup with tumors lacking MYCN amplifications (**Table 1**)  Correlation of mRNA expression of HDAC11-regulated genes with patient outcome in the 476 neuroblastoma cohort by Oberthuer et al. 30GeneCCNE1CENPACENPEDLGAP5KIF14KIF23MAD2L1RACGAP1UHRF1
Genes (9): CCNE1, CENPA, CENPE, DLGAP5, KIF14, KIF23, MAD2L1, RACGAP1, UHRF1

Column: cddis201749x1.docx-1-gene
Caption: Click here for additional data file
Genes (14): CCNE1, CENPA, CENPE, DLGAP5, HDAC1, HDAC11, HDAC2, HDAC3, HDAC8, KIF14, KIF23, MAD2L1, RACGAP1, UHRF1

Column: cddis201749x1.docx-2-gene
Caption: Click here for additional data file
Genes (18): ACTB, CCNE1, CENPA, CENPE, DLGAP5, HDAC1, HDAC11, HDAC2, HDAC3, HDAC8, HPRT1, KIF14, KIF23, MAD2L1, NASP, RACGAP1, SDHA, UHRF1
